Paper: PMC9587254
Gene lists read by software from the paper's tables and supplementary files (Rummagene). Names were converted to human gene symbols, whatever the organism studied; row order is not kept.

Column: 41698_2022_310_MOESM3_ESM.xls-RAC1_responsive_genes-Gene
Caption: de-differentiation, we performed RNAseq on A375 and 451Lu with shRNA-depleted RAC1 and respective controls (**Supplementary Data**)  Supplementary data
Genes (80): ALDH1L2, ALPK2, ALPP, ANKRD1, ANKRD2, ANXA3, AP1M2, ARHGDIB, B3GALT2, CADM3, CAV1, CBS, CCDC80, CCL26, CCN1, CCN2, CFAP95, CHURC1-FNTB, CNN3, COL1A1, CPA2, CPA4, DHRS2, DMC1, DOCK2, ELAPOR1, FGFBP1, FREM1, GJB4, GPR17, IL15, IL18, KCNJ12, KISS1, KMO, KRT14, KRT86, KRT9, KRTAP2-3, LAPTM5, MAP1LC3C, MEGF10, MMP13, MMP3, MPP4, MYPN, NGFR, OLFML2B, OLFML3, P2RY6, PADI3, PALM3, PCDHGA12, PLEKHA7, PLIN4, PRAMEF1, RAC1, RAC2, RBM24, RIMS1, RTN4RL1, SBSN, SCARA3, SCNN1A, SERPINB5, SLC28A3, SLC7A1, SP140, SUSD2, SYNC, TEX15, TFCP2L1, TFF2, TGFB2, TMEM139, TMEM92, TSPAN2, UCP2, UPK3B, VIPR1
